Source: Rummagene, which extracts columns of genes from supplementary tables. Genes are given as human symbols even where the study used another organism, and not in the table's order.

Genes (16): UGT1A1 VKORC1 CYP3A5 CYP2D6 CYP2B6 NUDT15 RYR1 SLCO1B1 DPYD CYP2C19 CYP2C9 TPMT CYP4F2 CFTR IFNL3 CACNA1S
Column: 12967_2022_3745_MOESM1_ESM.docx-1-Gene_SNP
Caption: extracted using Penn Medicine’s Clinical Data Warehouse, the Penn Data Store (PDS), from January 20**1**  Additional file 1: Figure S1. Demographic distribution on Penn Medicine EHR on left and Penn Medicine Biobank on the right. Table S1. Drugs queried for the study. Table S2. Numbers of samples with ambiguous and uncalled genotypes and phenotypes from PharmCAT. Table S3. CYP2D6 phenotype counts from PharmCAT research mode (without CNV and structural variants). Table S4. CYP2D6 activity score counts from PharmCAT research mode (without CNV and structural variants)

Paper: PMC9703665
